Gene lists read by software from the paper's tables and supplementary files (Rummagene). Names were converted to human gene symbols, whatever the organism studied; row order is not kept.

Genes (5): IL7 IL17A IL6 SIRT2 TNF
Column: 12967_2025_7167_MOESM1_ESM.docx-2-Variable

Paper: PMC12529832
